Paper: PMC9585154
Gene lists read by software from the paper's tables and supplementary files (Rummagene). Names were converted to human gene symbols, whatever the organism studied; row order is not kept.

Column: Table1.DOCX-1-proteinID
Caption: Click here for additional data file
Genes (18): GDNF NTF4 NRG3 EGF KITLG VEGFD NRG2 NTF3 PDGFC VEGFA IGF2 PDGFD SCO2 HGF OSM CNTF IGF1 BDNF

Column: Table1.DOCX-2-proteinID
Caption: Click here for additional data file
Genes (11): MMP7 MMP10 MMP13 MMP15 MMP14 MMP12 MMP9 MMP3 MMP20 MMP8 MMP2
